Gene lists read by software from the paper's tables and supplementary files (Rummagene). Names were converted to human gene symbols, whatever the organism studied; row order is not kept.

Genes (23): CXCL10, IL15, IL22, IL31, IL27, CXCL9, IL10, IFNL3, IL7, IL2, VEGFA, IL5, IL4, CCL2, IL6, LIF, CALCA, IL13, IL9, IL17A, IL3, CCL5, IL17F
Column: ltab011_suppl_supplementary_tables.docx-0-Cytokine
Caption: IL-6 was most strongly elevated in the VAT of cancer bearing mice (Fig. 2D; **Supplementary Table S1**)  Click here for additional data file

Paper: PMC8286632
